Paper: PMC5786302 (part 2 of 3)
Source: Rummagene, which extracts columns of genes from supplementary tables. Genes are given as human symbols even where the study used another organism, and not in the table's order.

Column: pone.0191452.s014.xlsx-miR-183-5p_2-Ortholog_of_target_gene
Genes (782): CSTF2, CRTC2, FBXO32, RBM48, PRRX1, RIMS4, ZNF827, DCHS1, PREPL, DUSP18, ACY1, TOGARAM1, EPHA3, GID4, NEUROD2, PEX6, FOXN2, HOOK3, RSF1, PHF20L1, APTX, SUCO, L3MBTL4, POMGNT1, PDK2, OTOG, DEXI, NECAB3, RAB3C, COXFA4L2, GINM1, TIMM44, ORAI1, CRP, LRRC40, RFX3, DGKI, E2F5, TRIB3, SEPTIN11, BEND3, GNG12, MT2A, UBXN11, BDH1, NEK7, FRS2, POU3F2, UBE2B, ATPAF1, PPP1R9B, ESRRA, PCDH17, DNAAF9, C1GALT1, RBM20, ABCA1, BRCA1, UMAD1, MTMR3, MGAT2, AGO2, ARHGEF37, KLHL38, ADGRL1, ANKRD26, PPM1L, TNS3, INSIG2, EPHA7, PSEN2, STMND1, REPS2, GFRA1, STK17B, ALDH6A1, VCPIP1, GRID2, GPAM, TBC1D4, SLC39A1, TENT4A, TRAF4, GRID1, BICD2, PIK3CA, ABAT, HECTD3, RAP1GAP2, HR, APPL1, TSHZ2, LAMP2, SACK1F, CNNM2, TMEM248, LMO3, ADCY6, GATA6, PRR14L, IPO9, AGO4, BICRAL, RBMS1, SATB1, TPP2, RAB30, SLITRK1, AVIL, BRINP2, ASPNAT, MECOM, NIPBL, DEPTOR, ATP13A3, SLC7A2, GSPT1, LDLRAD4, B3GALT2, TMEM129, ST6GALNAC3, ST8SIA4, ZDHHC18, SLC9A7, SLC35E2B, KCNN3, TMEM170B, ZNF609, NDNF, ADGRL2, HOMER1, GJD2, ASH1L, RHOB, HBEGF, SLC16A13, ABI2, SEZ6L, FAM171A1, SLC18A3, TRDN, ATG16L1, PTP4A1, TLL1, CNOT6L, TRIM56, ACTR3, SAR1B, TLN1, MAP3K3, EVI5L, SLC22A5, ADGRA2, SNX13, CHIC1, OGDH, JMJD1C, TTYH3, NEXMIF, STK35, FOXP1, OVOL1, SLC16A7, SESN3, WDR37, ZNRF2, ZDHHC17, TTC28, NACC1, LRP6, MEF2C, RHOA, TACO1, LRRC7, NLGN2, FARP1, TERF2, CELF2, EI24, RUNDC3B, PRIMA1, BACH2, ZC3H12C, ERBIN, PAX7, RAD51, FOXJ3, LRCH2, RALGDS, SYVN1, SLC26A9, MSN, SV2C, JAZF1, DLG2, PURA, RALB, PTPRD, MTOR, SLC35E4, SZRD1, CELSR2, CABLES1, ITPR2, TCF4, ERC2, KLHL7, CADM2, PAK3, PRRT3, PDE8B, ACVR2A, SIDT2, GAN, CLVS2, SLC10A7, BASP1, TSC22D3, SAMD12, PRSS12, UCK2, HBP1, FNDC3A, BSDC1, SDC2, P2RY1, AP3M2, ST3GAL6, PNPLA1, DERL2, MAB21L2, EEF2, FOXK2, XIAP, ZNF322, SLC1A1, ZFP36L1, PPP1R9A, ZCCHC3, PARD3B, FHL1, WIPI2, ATG9A, ARPC5L, SEMA6A, NHLH2, ANKRD28, OIP5, KAT7, GNE, MAGI3, NPAS3, MORF4L2, CACNB1, RNF19A, SS18, SHOX2, SNX16, NABP1, CALN1, LMO4, CMTM7, ZEB1, NOVA2, RNF138, PPP3R1, ADGRB3, KCNK10, GCNT1, CUL2, ABTB3, MTMR6, KCNJ14, WAPL, GABPB2, RRAGC, IST1, MT1A, PLEKHM3, RNF169, MAP2, ASPN, MTSS1, GAP43, BBX, AP5M1, ACVR2B, FAM216A, IGSF11, MED1, DLGAP2, SLC46A1, NFIB, SPEN, DHCR24, CASP2, ZIC3, CNNM3, FOXO4, NTN4, TPT1, ZBTB41, PHIP, SH3PXD2B, TFDP2, BHLHE22, LRRC8A, TBL1X, ZSCAN25, FRMPD4, B4GALNT1, TPM1, LHFPL2, FYN, CCNG2, GRHL2, EEF1E1, THAP6, NPTX2, SLC24A4, BCL2L11, FN1, SLC6A9, GNA13, GALNT2, WNK2, RAB11FIP4, INTU, MAST3, YIPF4, BTG1, CTDSP1, EDEM1, AP2B1, SEC62, ARF1, USP47, ARHGEF12, SMIM8, RAPGEF4, ZDHHC2, MTMR12, KPNB1, PCGF5, MORF4L1, NETO2, TMSB4X, INPP5A, PET117, CAPNS1, COBL, RNF183, BCR, MFSD6, MAP2K1, PCYOX1, GPRC5C, KLHL32, SPAST, PRKCE, GALNT4, PPP1R12C, CACNA1E, MITF, OSBPL8, PLCB4, CREB3L2, TMEM163, SLC35A3, TPM2, BTBD3, SCYL3, SHC1, PLAGL1, ARID5B, MDN1, KDM2B, CHD5, PLAGL2, SMPD3, ZFAND5, LNX2, GJA5, MT1H, MBLAC2, AAK1, CACNB4, PPP1R16B, PLAG1, ERO1A, CELSR1, SLC16A9, CHD2, TCF7L2, STC2, TPM3, GPRC5A, UBE2G1, MT1E, RNF24, FEM1B, LSM11, BMP2K, CTNND1, LOXL4, PAPPA, ELMO2, CDYL2, SMARCA2, NMNAT3, MACO1, ZNF664, RNF168, HECTD2, SLC25A36, CCDC88C, AMMECR1L, PRRT4, FBXW11, DIP2A, EOMES, MAPK1, INTS8, STK38L, FADS3, TMBIM6, ECPAS, CUL4A, IGF2BP1, CPLX3, ZNF449, CBX6, CPEB1, GPR3, EPB41L3, GATAD2B, SEL1L, AP4E1, STMN2, CRKL, POC1B-GALNT4, CACNA2D2, ARL4D, DUSP10, TMOD1, RIMKLA, SH3BP5, ERLIN1, CTSB, UBXN10, GNAI3, IRF6, ZIC4, COQ8A, KIF5B, CHST1, DDAH1, FOXP2, IDS, PAX5, TNIK, NDST1, PLPBP, MMAB, SAMD4A, SOCS6, ARHGAP26, ATP2C1, AIFM3, FLNB, PRPSAP1, SPECC1, ALK, PRKAR1A, SHROOM4, PHF21A, ABRAXAS2, CSRNP1, PRKG1, SLC38A4, MRPL48, COA4, SLC25A42, CDK13, EZR, HS3ST4, WDR82, PSME4, THY1, SERINC5, CLCN5, CDC27, MAPK8IP1, SLC9A2, SLIT3, SLAIN2, GRM5, ST7, ZDHHC9, RNF217, F11R, RHPN2, SALL4, SNX30, VAMP3, APPBP2, MTF1, PDCD4, PPP4R3A, CYGB, AHR, ROBO1, NANOS1, TGFBR1, KLHL15, PAM, BZW1, GPM6A, ARFGEF3, FAM117B, CYB561D1, TENT5C, ARPP19, CPEB4, MAP3K4, ZDHHC6, SIN3A, RITA1, VSIG10, KAZALD1, EBF3, MBNL1, SPINT1, CAMK2D, GPRIN3, EIF4EBP2, TBX1, STARD7, ZIC2, HMGB1, FOXO1, ARHGAP24, RAB23, PEX5L, ZZZ3, TACC1, ZBTB34, CD164, RAP2B, CCDC50, GPHN, PIGA, ZBTB16, ATXN1, MCRIP2, ZFP3, RYBP, TOX4, CSNK1D, RICTOR, PNRC2, NAA50, GPR12, PKP4, SH3BGRL2, SEMA6D, COL25A1, MFHAS1, PTPN9, SPG21, MID1, ZNF704, TMEM164, ANKIB1, ATP2B4, WASF3, FAM133A, FAF2, PPM1E, MEOX2, PDLIM7, GRIN2B, ANKRD52, PLTP, ZNF770, GMPPB, GPM6B, SORT1, RPS6KA6, TRPM3, PHLDA3, GPR135, OXSR1, ACO1, CDH20, LSAMP, NECTIN1, SLC10A3, CNTNAP2, SGMS2, NOVA1, PAK1, TBC1D22B, FIBCD1, EXT1, SEC14L2, CHST10, NIPA1, KLHL8, ERG, STK17A, MAPK1IP1L, RGS2, ZFHX4, TNNI1, SLC25A15, LIPG, ZNF207, LMTK3, TTPAL, CDH4, RYK, DPY19L3, BRPF3, CDK5R2, ONECUT3, LRRC4, RASSF8, CHMP4A, AZIN1, FOXQ1, SPIN1, ARF3, TUT4, ZHX2, MAP2K3, SH3KBP1, PLPPR4, RAP1B, NUDT3, CAMK2N1, TSKU, PTGER3, SOX5, PAG1, CPNE3, SYPL2, SNX29, SPSB1, HRK, RASSF2, TMEM245, DENND2C, ADAM23, MRAS, TPRG1, OGT, GRINA, GGA2, VAT1L, BRWD3, ABCA2, COL13A1, SLC8A2, SLC22A23, UNC13C, KLHL28, ANGEL2, KBTBD6, CDH7, EPB41L4B, LCP1, DDIT4, LDB2, BRWD1, CRIPT, RPL36A-HNRNPH2, ABHD14A-ACY1, ZFYVE26, RDH10, GJC1, TRIM71, RAB35, ADK, MYRIP, GNA11, PIK3C2A, SPPL2A, SOX6, ZCCHC4, NUS1, LUZP1, PRKCI, ETV3, NFASC, HSPA2, TRAM2, DAG1, ANKRD27, SLC6A17, DSE, RNF152, VAT1, REV1, PMEPA1, CDC42BPG, GRIA1, ZHX1, SLC29A3, BAZ1B, CDC42BPB, RALY, ZNF394, FRMD5, HDAC7, TMEM198, SCN5A, KCTD16, ZNF585A, PHACTR4, STRBP, HCN4, DDIT3, TBX15, GRM7, CYRIB, GDNF, ATXN3, CACNA1C, SLC7A8, MCMBP, TBR1, TMED7, IRS1, HSPA13, AJAP1, ZNF445, CBX5, EIF5, PAFAH1B1, PPM1F, NAV3, PAQR8, DDHD1, RABGAP1L, FBXO41, RALGPS1, SLC35A1, TERF1, SLC5A3, CD83, EPC2, XKR4, FGD1, TM9SF4, ESR1, SLC26A4, RAP1A, KRAS, NUDT4, HOXA5, SACS, ACTR1A, DCUN1D3, PIK3R1, TMEM43, AK3, CEP170B, TMX1, MTDH, LRIG1, SLC12A6, DLEU7, DCAF10, TMEM178B, SPRY3, MAP4K4, PTCHD1, PRDM16, CHMP7, ADCY9, PLOD2

Column: pone.0191452.s011.xlsx-FDR_0_10_Filtered-Gene_Symbol
Caption: by hypergeometric enrichment. Complete data sets on over-connected transcription factors are included in the **S4 Dataset**  Differentially targeted genes.Complete differential gene targeting analysis for each tissue comparison and time point (separate tabs), as analyzed by hypergeometric enrichment. Complete results are included, as well as filtered results for each comparison at the false discovery adjusted p < 0.10 level. Genes that contain “transcription factor” in their Gene Ontology are highlighted in light green.(XLSX)  Click here for additional data file
Genes (1904): ERBIN, MLF1, KRT12, EIF2S3B, ZC3H13, OGFRL1, FOXA3, EXOC5, MTSS2, RMI1, MEI4, PCDHA10, CACNA1I, TP53INP1, PPP2R5C, CWC22, PCDHAC2, PDS5B, SLC22A11, DERL1, XRCC4, HLF, DCUN1D5, AFTPH, ZNF678, PLEKHA3, SLC16A7, NDUFS7, ARFGAP1, NAF1, RUNX1T1, FEM1C, FRRS1L, VPS39, AQP1, COL20A1, SCAPER, SOX21, CEP128, KCTD16, GALNT11, NRXN2, AP3B1, KDM7A, SPRED1, GOPC, KDM6A, SLC13A1, RAN, XPO1, PYHIN1, FAXC, BBS7, EOMES, SLAIN1, ERGIC2, TNFRSF25, RC3H1, FBXO30, RNF126, NCOA3, MORN3, PCBP2, CACNA1H, DCAF8, CLEC1B, ZNF675, SESN2, PPP1R2, MOB4, ZNF506, COL1A1, TRIM2, HSPA13, PSKH1, CCNG1, ZNF268, INPP5K, AGPAT2, PIK3C2A, PTER, PURG, DERL2, CRTC3, ZBTB44, LANCL3, MORC1, RCVRN, TDRD6, RNFT1, JARID2, POGZ, HS2ST1, PDE6C, TRAPPC3L, SLC35A2, MLC1, ZDHHC20, SPIN4, PANK4, SKIC3, ADAMTS4, C18orf32, DUSP19, TMEM267, PI4K2B, BMP2K, CHIC1, SLC30A7, DCBLD2, PPAT, DCLK1, ARRDC2, PLAG1, MOB1A, ATRNL1, BICC1, AGPAT5, LNPEP, PSD3, ACTR3, TCERG1, SPATA2, SNX33, VPS37A, TMEM106C, PDE4D, CBX6, SPANXN1, PPP1R3A, SERTAD2, LHX9, HNF4A, RPL23A, ASXL3, IDS, RAB11FIP4, SHOX2, ALG13, RXRA, CTTNBP2, GDAP1, ZNF117, LRIG3, MANEA, AASDHPPT, CCSAP, FAM171A2, PCDHA8, POT1, PITPNM3, TRABD2B, YOD1, CREBZF, TSSC4, ADAMTS18, ZNF148, CDHR2, BAG5, CD55, ZNF124, SUPT20H, JPH2, TAFA2, TOMM40, BRWD3, DCDC2, P2RX6, PDE3A, PHTF2, ADGRL1, SLC25A3, VENTX, TRPC4, HNF1A, MED22, HOXC8, TBC1D10B, PON3, CPVL, KSR1, HHIP, ADAMTS5, UBA3, SLC30A4, DDIAS, SH3RF3, ZCWPW2, CRTC1, PERM1, RBBP6, ZNF93, UBE2D3, IFT70A, SSR1, CLVS2, CTDSPL2, SPICE1, RPS6KB1, POU3F4, ALS2CL, NASP, ZNF334, KTN1, TSGA13, CFH, LRP6, GOLGA6A, ZNF626, C6orf62, WNK3, EIF3F, NCKAP5, SUN2, RGS7, FXYD5, SKI, WDR17, ZZZ3, WDR72, SLC35G2, KLF5, SPEG, PUM2, FIG4, PBXIP1, AZI2, TRIM32, AJAP1, SRL, CACNG8, ZNF680, ANG, GPR68, WFDC13, YKT6, GMNC, TTC8, FUT9, BRWD1, KCNAB1, PPIP5K2, TLR4, SCLY, AMIGO1, ELFN2, LOX, ARF6, ZNF770, PLRG1, CLSPN, EFCAB14, RPS24, PAQR3, EBNA1BP2, SYNCRIP, LPAR3, RASSF8, TNFSF13, EFHC2, CAMK4, MED6, APPBP2, ZNF548, MBNL2, ASB11, DPYSL5, AGL, MAP2K3, MAP9, MMP25, MSR1, MYL12A, QSER1, YIPF5, ZNF224, TRPM6, UBE2G1, RASSF9, NEUROD4, SNX13, TMPRSS12, PTPN4, SOS1, CRISPLD1, DMRTA1, RPL11, MACC1, ANGPTL3, TSLIG2, C4orf46, ZSCAN23, LENG8, PM20D2, PCDH10, FPGT, TMEM64, APC2, ING5, PRKAA1, RBIS, INPP4B, PCDH17, EEF1AKMT2, CCDC14, RAB8B, GPR63, DCK, BNIP3L, B4GALT4, SPOCK2, PPIG, DNAJC10, ANO3, BCL6, GPR180, MTMR12, NKIRAS1, TNKS, ARHGAP29, RCOR3, GOLT1A, UQCRC2, PURA, SLC71A1, HNRNPF, CMTM1, SACK1B, SEC14L1, CHMP2A, GCA, LHPP, TRAPPC6B, SLC39A2, MSANTD3-TMEFF1, KIDINS220, RAB3GAP2, ZNF780A, SLC7A11, MLXIP, C21orf91, STIM2, ERCC4, ELL2, BTBD9, PIK3CG, ITPRIPL2, SPIN1, TMEM14A, TMEM65, DHH, ZFY, AKR1D1, NKX6-3, NCOR2, LMBRD2, ZBTB21, TRAFD1, ZNF404, BHLHA15, SCAI, C1orf115, POLR1F, TBX22, CPNE8, BCOR, ITGB1, CARNMT1, SLC30A6, SMAD1, PDLIM2, CNTN1, IWS1, PPP1R15B, GRINA, ARF3, PDE12, SDC1, NPM1, GORAB, ZBTB20, OOSP2, FBXO42, SLC38A2, HELLS, PTBP2, PAGE4, YME1L1, TNFRSF21, SSBP2, SRRM1, ANKMY1, MIOS, IL1RAPL1, CYP4F11, CYP1B1, SRFBP1, KCNG3, EDIL3, CERS1, NUDCD1, MIPOL1, KRIT1, CTAGE9, SEMA3D, INF2, SOX8, CERCAM, CYP2A6, RAB11A, WDR97, ROM1, PAPOLA, UBE2N, CDC14A, BOK, IKZF5, TBC1D9, GPR88, PPP1CB, ID4, TMEM184A, PLXNC1, TMEM235, SCRT1, CMTR2, FCRL1, MZT1, SLC25A12, RICTOR, CPSF6, PCDHAC1, NFE2L3, LRRK2, UGT2B17, ZFR, TNFRSF13C, NAP1L1, IL1RAP, SGIP1, ULK3, PAX6, CENPU, CEP44, IQCE, KMT5B, ZDHHC11, NTRK3, EVI5, XRN1, SSX2IP, JMY, SLC35F5, WBP2NL, SMIM18, SLC30A1, KIAA1217, RAMAC, PABPC5, PRICKLE1, XKR7, ACVR1C, DDX31, PDZRN3, UAP1L1, ROCK2, GLRB, AGMO, C19orf25, ARL6IP5, NUP37, CPEB4, PLCH1, SLC25A11, CCL24, PALLD, FAT4, TES, NIT2, SLC8B1, HIF1AN, GPM6A, SPAG16, GPR26, RAG1, GOLGA6L4, SNRNP40, FSD1L, HNRNPR, NEDD4, PRKCI, ENPP4, EXOC8, RTN4RL1, ZNF345, RANBP2, ARHGEF38, SMPD3, ZC3H12C, NR4A3, RAB28, SORCS2, SEL1L, GABRA4, ZSWIM6, ARL5B, RPSA2, BPNT2, BAG2, BCL2L2-PABPN1, NACC2, TBX1, CELSR3, DOHH, PLPPR1, ZEB1, TMED1, SRSF12, RPS6KA3, ACTN1, RUNDC3B, EXOC7, SENP8, SMCHD1, PLSCR4, DAZ1, REV3L, SLF1, PRR29, ATRX, ZC2HC1C, NEURL1B, GNA11, HORMAD1, MAST4, SRP9, BTAF1, RAB14, PRPF40A, PCDH20, ZNF99, CLDND1, ZC2HC1A, BEX4, ANGPT1, SYT10, PCDHA13, SLC4A2, BCL9L, ZYG11B, DBR1, ZIC5, ZNF80, PLBD1, RPL35, WTIP, SPTLC1, HESX1, CNOT11, EIF4E, HSF5, KIF21A, YWHAG, NUDCD2, HEMK1, ZWINT, ZBTB7B, NDUFB9, FABP2, ZBTB35, NCAM2, PCDHA9, TCEA1, TMF1, MAN1A1, NF1, LRP1B, CCDC47, NAT10, PTP4A2, VEZT, HAPLN1, SRRM3, FBXL17, TOX3, LRRC31, TDRD15, SMURF2, SP6, MED16, TENT4B, C8orf34, CPXM1, TBCEL, HERPUD2, SLC2A2, MISP, ZNF213, UBALD2, TRIM8, SUCNR1, CRIPT, THSD7B, DACH1, LCE2B, CREG2, QPCT, C18orf63, TSPAN9, SGO1, TRIM13, ARGLU1, BTBD7, KLHL15, ZNF470, SRSF6, PRLR, ABCB1, PARP8, SEC23A, EPM2AIP1, ZC3H6, ZNRF2, EXOC1, GJD2, NR4A2, ZHX1, FGF14, PLOD3, PRR16, DSC3, NINJ1, POLR3H, CAPZB, SPTY2D1, C6orf89, FBXL3, CPOX, REEP3, SERBP1, PLAAT3, ELP6, PABIR2, FBXO8, RBPJ, GREB1L, DCUN1D1, PMPCA, KMT2C, SLC43A2, GPR22, ADCY9, TIFAB, TMEM74, FKBP14, HAPSTR1, TRAM1, HACD4, SERPINA5, FAM53C, TMED7, GTF3C1, MMS22L, PSMD12, ABCA5, WIF1, MTFR2, PABPC4L, SLC12A4, PLOD2, ONECUT3, CSNK1A1, CDKN2C, CEP85L, CALCOCO1, GLS, SPART, CA8, ERCC6, RAP2C, GXYLT1, RBMS3, HADHB, RBM46, CDK13, ATP6V1D, DORIP1, SAMD14, VEGFC, RBM7, EGLN3, TRIM43, CACNG2, NEK1, ACAP2, INAVA, TTK, EFR3A, WDR20, ARRB1, NUDT16, MMP17, ATXN3, MYT1L, PCDHA12, WBP4, UBR3, TMEM185A, FAM53B, RAB21, CTDNEP1, RNLS, USP19, CFAP298, ELOC, PIP4P1, GLRX2, MAP10, PRRX1, VWC2, CENPK, LIN54, CBARP, GNAI3, STK24, TCF4, MRTFB, ZNF222, FZD2, PCDHB2, TEX26, ARID4B, ATP2C1, PTPN12, PGR, KCNN3, FUT7, DCTN4, ESRRG, SAP30BP, PHF10, PCDHA4, ASPNAT, ZMAT1, CUL2, ADAP1, DVL1, NDST2, SOX30, OR52K1, ENGASE, GATAD2B, INSYN1, CIP2A, UBR4, CDC7, HOXC4, LRRC58, ST8SIA1, GRHL2, ZNF614, TRIM36, SSC4D, SPTSSA, SAXO6, STK38L, SALL4, SPIC, NFIA, NUTM2A, COX7A2L, FAM13C, KIF2A, PKIA, SHC4, ARID2, PDXK, S100A1, CLDN8, IL20RA, BUB1B, SELPLG, BRMS1L, CCDC91, PIK3R1, CCNT2, LRP12, STX6, INO80D, SACK1F, RNF128, MEX3A, UGT2B4, AGFG1, NHLRC2, ZNF45, DYRK1B, KITLG, TCAP, THAP2, MRPL42, ARL8B, ZBTB10, CHMP6, TARDBP, LCOR, FAM135B, ZNF205, VPS53, ZNF121, AGAP1, MBTD1, NSD3, NOL9, NUTM2D, FRMD6, KLHL30, ATP7A, PGAP1, MIER1, ARMC1, ADAM10, SLC25A36, XIRP1, NUB1, LZTR1, GDAP2, TRHDE, GLRA3, SRCIN1, RBL2, PTAR1, ZDHHC2, GDA, USP6NL, ABI1, WDR36, FKBP7, MKLN1, TRUB1, CHRM2, CREB1, RAC1, ATAD2B, GPIHBP1, TMEM151B, CCDC127, GNE, HS3ST3A1, ETNK2, MMP11, DOCK5, UFL1, SLC66A2, ADD3, CEP97, RPS6KA5, AGBL3, TOGARAM1, RIF1, SGMS2, VAMP4, RABL6, PELP1, P2RY2, LARP1B, FCHO2, CTSK, RNGTT, MED14, ZNF500, EID2, ALX1, CDC27, SLC17A6, DAZ3, GOLGA6D, PIWIL1, CPD, TAF12, SGSM2, OXR1, MAP4K5, PLCH2, WNT6, DDI2, ZNF709, MLLT3, PANK2, TSPAN2, APLN, AQP7, PALS1, RGP1, NCAPH2, TGFB2, PTTG1IP, RCN2, JAKMIP1, EBAG9, PPDPF, HOXC5, IL15, GOLGA8F, MOSPD1, SRSF1, ZNF84, PCDHA7, MBNL1, SH3BGRL2, SHOX, SERPINA3, DOCK10, CYP24A1, LMAN1, MIGA1, TET2, JAZF1, GALNT3, GPR137C, BMPR2, B3GNT2, VCAM1, SLC40A1, PCDHA3, GPR27, SUCLG2, TTLL7, NEXMIF, CARF, YAF2, ISY1-RAB43, LMLN, FAM199X, MIEF2, PABPN1, NAA25, ADGRA3, CHPT1, FAT2, SLC26A7, E2F7, OAF, MRPS17, ZNF26, DERA, SENP3, H3C2, ZBED3, BNIP2, OSBPL8, VIP, NFE2L1, NXN, CHST1, TDG, COMMD5, CAST, FOXN2, CNOT7, TBK1, KIAA0408, MAP3K21, NFYB, TEX22, VWDE, TET1, MED12L, CDC25A, COA5, PRKCB, CCDC73, SLC39A7, EBF3, NDST1, RFESD, VSIR, PRRC2B, TECTB, SUB1, BACH1, OTUD4, CHD2, DNMT3A, ARL5A, STON1, TRERF1, ITGB1BP1, RNPC3, LIN7A, CHRNB2, TNPO1, HCN1, IBSP, RFX3, NR1D2, NDFIP2, KBTBD8, SNX16, MYNN, SKOR1, CNRIP1, AGTRAP, TM9SF3, KBTBD3, RAB5C, KCNJ2, SLC39A8, LHX5, JADE1, SLITRK4, COLEC12, LHFPL4, FAM3C, WNT3A, BBX, PTEN, BEND2, TTC5, CLUH, ZNF667, ARHGAP5, PCDHA2, ZNF207, CCSER2, DNAAF2, NECTIN3, FAM117B, PEX7, KLHL11, ZNF654, HYCC2, OPHN1, RARS2, SNN, PHC3, BET1, PPM1A, OPA1, KCNJ5, F10, NANP, HTR1F, FAM135A, H6PD, RBM12, CD99L2, DLG1, KALRN, IFFO2, SSPN, CCNB1, RO60, EPB41L4B, CHMP2B, BCAR1, VAPA, SEPSECS, DUSP10, PSMB1, PLIN4, NADK2, ZNF451, NUTM2E, AKIRIN2, GLRA1, EPHA5, CCNC, SNX1, CISD2, TENM1, EIF2B1, HDAC9, TGIF1, CSGALNACT1, ATG12, RAB13, AP2A1, PLS1, NCS1, ZNF460, MEGF11, PAFAH1B2, CACNB4, DYNC1LI1, POLK, PTPA, FAM76B, LIG4, ZNF347, ACER3, CYTH2, KL, CYP2A13, MATN3, VCPIP1, SPTBN4, HMX2, GPR78, ZNF559, NLRP8, DGKH, C11orf68, CD164, FEV, ALG6, NBEAL1, NXPH3, PUM1, LRRC8B, SOX6, GOLGA8G, EPHA6, ESS2, SRF, TGFB3, PRRC1, RBM25, EPHA10, RIMKLB, CRYZL1, VAV2, TERT, PRSS23, RBBP5, SNX8, EXO1, NUTM2B, TSLIG3A, CWC27, LSM5, CCNG2, STARD4, LETMD1, GABPA, UBN2, EEA1, RASSF3, CUL3, PTPRG, SATB1, CALCRL, PPARGC1A, CALHM5, AQP6, IPO8, FZD6, ATG9A, STAG1, TMEM179, RRM2, LYPD6, NLGN1, RABGAP1, ZNF737, KMT2E, G3BP2, SCAMP5, SNCA, KAT6B, DPP10, LAPTM4A, PDZK1, UBE2K, RB1CC1, MGAT4C, SYNPR, IVNS1ABP, AGO3, ABCA1, RBMS2, CTAGE4, GBE1, PIK3C3, RTKN2, DEK, RGS13, SENP7, ARFRP1, SSTR5, SYT14, GNG7, DLGAP3, PLEKHS1, CLDN4, GOLGA6L9, RPL7, SLC12A2, PARVG, PDCD6IP, CBLN4, NPW, GBX2, PHYHIP, TTC14, LRRC39, SUCLA2, BDP1, CLDN3, ITM2A, KIF13B, BDKRB2, RABAC1, ALG12, CADM2, TBC1D16, SLC25A27, TAF1D, FSIP1, DENND10, OSCP1, MLLT6, ZNF724, ANKRD26, SMARCAD1, ETNK1, PCDH1, NUBPL, PLEKHA5, CLCC1, LRRC47, ATP13A3, ZKSCAN4, GGA1, RNF2, KCNAB2, GRIK2, CCDC126, PPP3R1, RRM1, VMAC, ASAP3, DPP8, PHIP, ARID3A, USP53, AGFG2, PDZD4, KCNK1, LRFN1, PRMT6, PDCD10, GNA13, UNKL, LAMA1, TP53INP2, ADAMTS15, DNAJA1, EPHA7, ABCD2, CHML, CDC50A, COL4A4, RALGPS2, MBL2, CTBS, PITHD1, PCDHA1, LEMD3, NOL7, C6orf47, PRR5L, NDST4, PRKG1, PCGF5, UBA6, DNER, TTC39B, ELK4, FRA10AC1, PCDHA5, ZNF260, DAZ2, ACTBL2, DEPTOR, SIX5, ALG10B, CPED1, FAM241A, PPP2R2A, DCHS2, TMEM33, DDX55, HNRNPA3, CNOT6L, SLC35H1, DCP2, FPGS, ERO1A, GRID2, TMEM82, BRSK2, UXS1, CNTLN, VWA1, HYAL2, EIF5A2, CHAC2, NUP107, GPCPD1, HCN4, TMEM170B, RNF217, PALD1, DLGAP5, CXCL5, DIAPH2, ZNF805, PHB2, ANKRD44, NAV3, ZNF48, TNFAIP6, AHNAK, FUZ, CTSD, TUBE1, CCNE2, DMXL1, RNF220, GK, FOXF1, VPS26A, PPP1R12A, AGAP2, ZNF354B, ZC3H12B, SP4, LCORL, SSTR3, TTC33, KHNYN, VSX2, NCEH1, FAM78A, BMP2, CTIF, SPANXN5, KDSR, SCAMP1, CLIP4, FBXL18, TC2N, CSMD1, HOXD10, RPS27L, SLC8A2, C5orf24, CTAGE8, CTNNAL1, CTLA4, POMP, ZNF804B, PPP6R3, PTPRN2, THY1, CD3G, EYS, NRIP1, GRIA4, BLZF1, MTX3, TMA16, RTL6, RNF180, PI15, ARHGAP40, GNG13, PIK3CA, FAR1, GCOM1, CNOT2, MED4, CHORDC1, TAF1A, TAF4, BAZ1A, KIAA0825, SLC16A3, GMFB, ZNF546, CREBRF, VWA2, IFITM10, RAB43, MAP2K6, PPFIA3, CDK2, PTPRD, ARL13B, PNMA3, PPP4R2, RNF135, TMEFF1, DDX18, GPR50, LGSN, ZNF280C, PTGDR2, FAM204A, MIB1, SLC36A4, NAA60, TNIK, CXCL6, CPEB3, ZNF24, RBM12B, GUCY1A2, ELAVL2, PAPSS1, KIF3A, SLC6A17, TCEAL1, QKI, ITGA1, GTF2A1, C4orf33, CAV1, ZNF281, SELENOM, ERCC2, RGS17, RGS7BP, MGAT3, EFCAB6, CSGALNACT2, ADISSP, SLC25A46, SAMTOR, CKS2, CLHC1, AIMP1, CCNB1IP1, ZNF593, ANKRD6, SATB2, SETDB2, PHACTR2, MPDZ, PDP1, DUT, TNRC6A, FZD3, RWDD4, SLC6A13, IBA57, KCNT2, CITED2, RIC1, NIBAN2, MTHFR, SEC31B, EIF4G2, FAM219A, FMR1, FBXL4, STRN, RRP7A, HPS3, NHSL3, ADAMTS20, PCDHA6, UHMK1, ESD, MARK2, PRDM5, KIF27, CHM, TENT5A, TNFSF12-TNFSF13, MDGA1, AEBP2, LDLRAD2, TCF24, KLHL23, PCNX1, ASB1, NAA38, ASXL2, CAMK2D, ZMAT3, CLDN12, FRS2, FBXO43, EXOC3, CTSS, RPL17-C18orf32, PTPRB, ZNF326, CCDC71L, NEMF, HSD17B8, WNT16, SPAG6, PACRGL, VDAC1, GABRG3, TTC17, COBLL1, MDFIC, ITGB8, CSDC2, EPB41L2, NCOA2, ADH1B, TRIM25, HMGN5, KLHL8, OR52W1, SPRTN, TRMT10A, DEFA6, PLCB1, RECQL, PRKD3, TMEM263, SOCS5, ZBTB41, CLIC4, OTOGL, ZNF367, ARHGAP12, TANC1, ERMN, SCN3A, ANKIB1, FGD4, TMX1, ARHGEF12, GNB1L, ZFX, FSBP, C9orf72, MAGT1, OSBPL10, HOOK1, TMEM161B, FZR1, PRRC2C, CNIH1, ARID5B, SCIN, EIF1AX, TINAGL1, AGO4, MARCKS, SCUBE1, SLC25A5, ATP6V1G1, SHCBP1, ZXDA, ANO5, AKAP11, RRP15, FGF22, PDE3B, URI1, RAP2B, SELENOT, FBXO10, CYP26A1, SLC19A1, ALG2, COPS8, CCNH, SULT1B1, EOGT, CRADD, RAI2, IRS1, SCARF1, CCT4, MYO1G, ALG10, TRMT2B, YAP1, RASA4, WWP2, ARHGAP42, CSNK2B, BAHD1, NLRP6, SLC44A1, DMD, ETV6, CNN3, SEH1L, ONECUT2, ZNF138, SH3GLB2, JAG2, MTMR6, CPEB2, MAP3K1, CDCA2, DYNC2H1, NIPSNAP2, SREK1IP1, BEND4, OTUD1, CHD6, FIGN, RAB35, SIKE1, ABCC9, IL4, PDE4A, ABHD18, SIRT4, SEMA7A, OTUD6B, POU2AF1, HOXA6, NEDD1, NXT2, AMDHD2, C5orf22, ZNF681, BTLA, BTBD19, MARK4, CALHM6, FAM133A, MUC19, COL11A1, SRP72, CIMAP1D, PRPS2, ANKRD52, ZNF800, PCF11, CDH7, SLC5A3, CD248, KLF7, BMP4, ZDBF2, PREX2, SLC25A21, TBL1XR1, MITF, DNAJB14, PCDHA11, PCDHB14, GCLM, HMGCS1, NRP1, N4BP2, L3MBTL3, POLR2M, CLIP1, NIPAL3, HACE1, STEAP2, C1D, TENT2, CDC37, FBXO9, HDAC10, CCDC9, TRIM33, TMEM38B, LNPK, PTBP3, ZNF140, CNOT6, TMEM106B, B4GALT7, MTO1, SESTD1, C19orf47, SLC7A8, PHETA1, CFL2, SIK3, NFAT5, TERB2, DAZ4, HCFC2, FAM53A, SRSF2, CXCL14, SYT12, HIC2, ARL14EP, AP5M1, VPS37B, KCNIP4, ENAH, ANKFY1, CD9, PREPL, HPD, BZW1, KLF16, HSPE1-MOB4, USP9X, HIPK3, PCDHB5, TOR4A, INTS6, LBR, UBQLN2, SIAH1, PIM1, PSAPL1, KCNJ1, LPCAT2, IL34, DOK7, BIRC6, METAP1, PHRF1, PLAA, SLCO1C1, ACSS3, MFRP, GFER, TSPAN11, CCDC68, ADORA1, SGPP1, TSSK6, FOCAD, ABCA7, RSF1, CFAP47, FIBCD1, MRPL19, TBC1D12, ARMC3, PJA2, GLUD1, JCAD, ZDHHC21, SAV1, LYSMD3, COL19A1, ATP8B3, ZNF846, CRYBG3, DDIT4, MAP3K2, TBX20, DSC2, KATNAL1, MXRA8, SHOC2, SRSF10, NEK10, RAB4A, PKN2, LIFR, ZNF714, CD82, MGAT2, METTL15, MMGT1, HP1BP3, TRIM64B, FBXO28, NEK2, RAP1B, GHR, AGPS, SMUG1, IL17F, NDUFB5, HDLBP, REPIN1, CETN1, PRX, WAC, NYAP1, SLC35A5, KYNU, GFPT1, CD2AP, GSTA4, SLC25A24, MMP16, KMT2D, CNTN4, LGR4, COMMD10, ZNF518B, SLC35E3, ZSWIM9, FAM13B, FUBP1, SOX13, IMPG2, CTNNA3, LENG1, GABRA1, IP6K1, AMZ1, PRSS16, MGRN1, EIF4E3, RNF222, RADX, HNRNPK, PIP4P2, ZNF154, PITX1, PIGK, C3orf18, NUDT16L1, LRRC8C, LRFN4, KRT86, ABCA6, PAQR9, AP1AR, C11orf21, TRIM23, ASAP1, ATP5MG, SLC9A5, FOXP1, ADAMTS13, EFHD2, KCTD17, NALF2, CHST10, DNM3, SCOC, GULP1, MON2, NAA30, ZNF484, SLC8A1, LIN7C, MAP4K3, RAPGEF3, OR5C1, ACBD3, TACR3, WDR44, KIF26A, TMEM168, EED, LNX2, SEC31A, SUZ12, PRKACB, RIMS3, CXCR5, GRIA2, TRPS1, RPS6KA6, KDM3A, ZFHX3, EPC2, EMC2, ARL6IP6, CR2, GPALPP1, ZBBX, MMP14, TBC1D28, NDOR1, MYOT, CDC42SE2, MYBL1, CLOCK, EPHA3, LYPLA1, NUS1, IPMK, RFX7, RNASEH2B, TPBG, STYX, DHX40, RNF168, KDM5A, C2orf69, ADAMTS3, GPC6, LRRC63, ZSCAN12, KCNH5, ZNF512B, NAT9, BARD1, DYNLL1, ZNF397, CAMSAP2, PELO, SFXN5, DYNC1I2, BSND, TMEM198, XK, ADRB2, RORA, CACNA1A, AGO1, SULT2A1, GAB1, PBRM1
